Paper: PMC6710482
Gene lists read by software from the paper's tables and supplementary files (Rummagene). Names were converted to human gene symbols, whatever the organism studied; row order is not kept.

Column: Data_Sheet_1.doc-0-Gene_Symbol
Caption: RMA algorithm and nsFilter. In subsequent studies, samples GSM1304927 and GSM1304952 were filtered out (**Supplementary Figure 1**)  Click here for additional data file
Genes (141): SMAD2 NTSR2 LSM14A CLU ADGRA3 C16orf89 SLC39A12 LCOR GNA13 KDM5B EMX2 FCHO2 RNF182 IL17RD CTXN1 TMEM59L CYBRD1 STK17B RFX4 ADORA2B SLC1A3 ARHGAP24 CA11 CHST7 SLC18B1 SUCLG2 SDC4 MYO10 SLC16A9 YES1 RFX3 FBXL7 BBOX1 FIBIN APOE PDLIM5 INTS2 NPAS3 F3 SASH1 PLTP PLSCR4 TRPS1 LGR4 GPAM CDK5 PAX6 PARD3 FERMT2 SH3GLB1 PLPP3 GJA1 GNA12 B9D1 PON2 GPC5 NOTCH2 ID4 MLC1 YAP1 MCC ATF7IP LRIG1 TMT1A ZNF529 PRDX6 ARHGEF26 CRB1 HEPH ATP1A2 SSPN IL17RB SLC35A3 ZBTB20 LRP4 PSD2 HELZ PGM1 NTRK2 AHCYL1 NR2E1 AHCTF1 AGO3 MAOA TP53BP2 FGF2 SLC17A7 SNX12 TGFBR3 TRIL LHX2 NKAIN3 AGT RBMS3 HTRA1 SYT5 SDC2 ZNRF3 ENTREP1 PURG TMEM38A GRAMD2B SLCO1C1 GJB6 MTM1 SLC2A10 SOX6 POU2F1 SH3GLB2 ACAA2 MAPRE1 SPON1 PHIP PITPNM2 NHSL1 ADCYAP1R1 APCDD1 SLC7A11 RAB31 ZNF507 PPP1R3D FBXO8 ASPH NRXN3 DPY19L3 FOXO1 NXT2 CLDN10 SELENBP1 ARHGDIG ITGAV EPHX1 ETNPPL CHRDL1 NACC2 SOX2 PRDM16 GPM6B BMPR1B HADHB LATS1

Column: Data_Sheet_1.doc-3-Hub_Gene; fphys-10-01081.nxml--Gene_symbol
Caption: RMA algorithm and nsFilter. In subsequent studies, samples GSM1304927 and GSM1304952 were filtered out (**Supplementary Figure 1**)  Click here for additional data file
Genes (30): GNA12 YAP1 TP53BP2 TMT1A SDC2 HEPH PLPP3 GJA1 PDLIM5 ENTREP1 SOX2 AHCYL1 NTRK2 CHRDL1 PAX6 EMX2 SDC4 IL17RB APOE SLC1A3 AGT PARD3 SMAD2 YES1 NOTCH2 ATP1A2 RAB31 MAOA FGF2 ETNPPL
